Paper: PMC3776729
Gene lists read by software from the paper's tables and supplementary files (Rummagene). Names were converted to human gene symbols, whatever the organism studied; row order is not kept.

Column: pone.0074982.s001.docx-0-Gene_symbol
Caption: used a PCR-based cytokine and chemokine gene expression array (results presented in detail in **table S1**)  Full list of gene expression array data. (DOCX)  Click here for additional data file
Genes (84): ADIPOQ BMP2 BMP4 BMP6 BMP7 C5 CCL1 CCL11 CCL13 CCL17 CCL18 CCL19 CCL2 CCL20 CCL21 CCL22 CCL24 CCL3 CCL5 CCL7 CCL8 CD40LG CNTF CSF1 CSF2 CSF3 CX3CL1 CXCL1 CXCL10 CXCL11 CXCL12 CXCL13 CXCL16 CXCL2 CXCL5 CXCL8 CXCL9 FASLG GPI IFNA2 IFNG IL10 IL11 IL12A IL12B IL13 IL15 IL16 IL17A IL17F IL18 IL1A IL1B IL1RN IL2 IL21 IL22 IL23A IL24 IL27 IL3 IL4 IL5 IL6 IL7 IL9 LIF LTA LTB MIF MSTN NODAL OSM PPBP SPP1 TGFB2 THPO TNF TNFRSF11B TNFSF10 TNFSF11 TNFSF13B VEGFA XCL1
